Paper: PMC12547173
Source: Rummagene, which extracts columns of genes from supplementary tables. Genes are given as human symbols even where the study used another organism, and not in the table's order.

Column: mmc2.xlsx-Data_5B-Genes_in_RICTOR_Network
Genes (80): ATP12A, ATP4A, ATP4B, ATP5F1A, ATP5F1B, ATP5F1C, ATP5F1D, ATP5MC1, ATP5MC2, ATP5MC3, ATP5MF, ATP5PB, ATP5PD, ATP5PF, ATP5PO, ATP6V0A2, ATP6V1C2, ATP6V1E2, ATP6V1G3, BBC3, BCL2L1, COX10, COX11, COX4I1, COX4I2, COX5A, COX6A1, COX6A2, COX6B1, COX6B2, COX7A2, COX7A2L, COX7B, COX8A, COXFA4, CYC1, LHPP, NDUFA1, NDUFA10, NDUFA11, NDUFA2, NDUFA3, NDUFA5, NDUFA6, NDUFA7, NDUFA8, NDUFAB1, NDUFB10, NDUFB2, NDUFB3, NDUFB4, NDUFB5, NDUFB6, NDUFB7, NDUFB8, NDUFB9, NDUFC1, NDUFC2, NDUFS1, NDUFS2, NDUFS3, NDUFS4, NDUFS6, NDUFS7, NDUFS8, NDUFV1, NDUFV2, NDUFV3, PPA1, PPA2, SDHA, SDHB, SDHC, SDHD, UQCR11, UQCRC1, UQCRC2, UQCRFS1, UQCRHL, UQCRQ

Column: mmc2.xlsx-Data_5C-Genes_in_the_PPARGC1A_network
Genes (21): ATP5F1A, ATP5F1B, ATP5MF, ATP5PD, ATP5PO, BBC3, COX4I1, COX7B, CPT1B, MFN2, NDUFB5, NDUFS1, NDUFS8, NDUFV2, SDHA, SOD1, SOD2, TP53, UCP2, UCP3, UQCRFS1
